Paper: PMC13579935
Gene lists read by software from the paper's tables and supplementary files (Rummagene). Names were converted to human gene symbols, whatever the organism studied; row order is not kept.

Column: v1.xml-Table_4-Gene; mmc1.docx-1-Table_S2_TaqMan_gene_expression_assays_2
Genes (8): ACTB, CHRNA10, CHRNA3, CHRNA4, CHRNA7, CHRNA9, CHRNB2, GAPDH
